Paper: PMC6694676
Source: Rummagene, which extracts columns of genes from supplementary tables. Genes are given as human symbols even where the study used another organism, and not in the table's order.

Column: 12860_2019_Article_219.nxml--EBV_protein
Caption: An extensive search through the IntAct database led to the retrieval of 14**3**  Experimentally determined EBV – host protein-protein interactions which were also predicted in the present studyEBNA1CSNK2A1CSNK2BLMP1UBE2ITRADDUBQLN1LMP2CD44PSMA3EMDATP2C1PSME1PSME2
Genes (13): ATP2C1, CD44, CSNK2A1, CSNK2B, EMD, PDLIM7, PSMA3, PSMB9, PSME1, PSME2, TRADD, UBE2I, UBQLN1
